Source: Rummagene, which extracts columns of genes from supplementary tables. Genes are given as human symbols even where the study used another organism, and not in the table's order.

Genes (330): ABLIM3 ACE ACHE ACTG1 ADAM15 ADM AGR2 AHNAK AIMP2 AKAP13 ALDH3A1 ALDH9A1 ALG13 ANAPC5 ANK1 ANPEP ANXA3 ANXA5 AP2A2 ARF6 ARHGEF19 ASAP1 ATM ATOH8 ATP1B2 ATP5MC1 ATP6V0A1 ATP6V1F AUTS2 B2M B3GAT3 BCAM BCL2 BEX1 BMP2 BMPR1B BTBD17 CALCA CCDC124 CCDC3 CCL21 CCNB1 CCNE1 CD52 CD70 CD81 CD83 CDC27 CDC42BPA CDH11 CDKN2B CDS1 CER1 CGNL1 CHEK1 CIRSR CITED2 CKS2 CLCN3 CLDN3 CLEC12A CLEC4E CLU CMA1 CMTM5 CNN3 CNOT4 COL18A1 COL4A1 COMMD3 COMT COPE COX5A COX6A1 COX7A2 CRB1 CREB1 CRIP1 CRIP2 CRISP2 CSAD CSNK1G1 CSNK2A2 CSRP1 CST8 CYP26A1 DEK DES DKK1 DTX2 DUSP6 DYNLRB2 E2F3 ECH1 EDN1 EFEMP1 EGLN3 EIF4A1 EIF4E ELF3 ELL2 ELOC EMD EMP3 EP300 EPCAM EPN1 ERCC6L ERLN ERRFI1 EZH2 F10 FAS FCER1G FDXR FEZ1 FGF17 FGF19 FN1 FOLR1 FOXO1 FOXO4 FRAT1 FTL FXYD3 GADD45B GAPDH GATA6 GJB5 GLIPR2 GNE GPX1 GPX3 GREM1 GRIA1 GRN GSTA1 GSTM5 GUCY2C H1-0 H2AJ H2BC3 HDAC1 HDHD5 HELLS HEY2 HIKESHI HLA-G HOXA13 HOXB2 HOXB5 HPGD HPX HRAS HS6ST2 HSP90AA1 HSPD1 HSPG2 HYPK IDI1 IER3 IER5 IFIH1 IFITM2 IFITM3 IFNB1 IGF1 IGF2 IGFBP7 IL13RA2 IL2RB INHBB INSIG1 IPCEF1 IRX5 ITGA1 ITM2C JUP KCNMA1 KIF2C KIF4A LAMA4 LAMC1 LAMC2 LDHB LGI3 LGMN LIFR LIN7A LITAF LMO4 LPAR1 LRPAP1 LSM6 LY6D LY6S MAGED2 MAL MAML3 MAP1LC3B MAPK10 MARCKSL1 MB MBNL1 MCM3 ME1 MEIS1 MET MFAP4 MFGE8 MINDY1 MINDY2 MMP2 MYLK MYOG NCSTN NECTIN3 NECTIN4 NFATC3 NGF NHP2 NPM1 NR2F2 NSL1 NTS NUP54 OAS2 OSR1 OTX2 PCM1 PDE4B PDGFA PDGFC PDIA6 PDLIM1 PEX16 PEX6 PGK2 PIAS1 PINK1 PKD1 PLAUR PLPP3 POLD4 POU2F1 PPP2CA PPP3CA PRDM1 PRKACA PSMA8 PSMB7 PSMB8 PSMC1 PSMC3 PSMC5 PSMD1 PSMD3 PTER PTPN11 PTPRCAP RAB31 RAC1 RAD51AP1 RBP1 RCN2 RFC5 RGCC RIPOR3 RNASE2 RND3 RPL3 RPS15A RPS26 RPS27L RPS6 RSPH1 RTN4RL1 RUNX1 S100A1 S100A16 S100A6 SAP30 SERPINH1 SFN SGK1 SH3GL2 SLC16A7 SLC2A2 SLC36A4 SLC6A15 SMAD7 SNRPN SOX9 STEAP2 STMN1 STX7 SVIL TCEAL9 TECR TFDP1 TIMELESS TLN1 TM4SF4 TMEM160 TMEM59 TNFRSF9 TNS3 TPM1 TRAF1 TRIM28 TSPAN15 TWSG1 TXNL4A TYRP1 UBB UBE2D3 UBE2K UMODL1 UPB1 VCAM1 VDAC3 VDR VNN1 VTN WFDC2 XIAP YBX1 YWHAZ ZFP36L1 ZWILCH
Column: pnas.2322203121.sd15.xlsx-Sheet1-SESN3

Genes (315): ABCB4 ABCD1 ABHD12 ACTC1 ACTN4 ADCY4 ADGRE1 AGR2 AKT1 ALDH3B2 ALPL ANKLE1 ANXA8 ARID1B ARL6IP5 ARNT ARRB1 ATF5 ATP1A1 ATP1B1 ATP5F1C ATP5MK B2M BHLHE40 BHMT BMP7 BOC BTG2 C1QBP CALM2 CANX CBLN1 CBS CCDC34 CCDC80 CCL22 CCND1 CCNF CD34 CD68 CDC42EP5 CDCA8 CDH1 CDH16 CDH5 CDH6 CDH7 CDHR5 CEBPB CEBPZ CELF1 CEP72 CHST12 CITED1 CLCN6 CLDN10 CLDN17 CLDN18 CLDN20 CLEC12A CLEC12B CLMN CLU CMBL CNGA2 CNTN2 CNTRL COCH COL11A1 COL13A1 COP1 COX5A COX6B1 COX6C CPE CREB1 CRIP2 CRLF1 CRY1 CSDC2 CSN2 CTSB CTSH CYC1 CYCS CYSTM1 DAP DCN DCP2 DGKK DIPK1C DMRT2 DVL1 DYNLT2B EFEMP1 EFEMP2 EGF EGFR EHHADH EIF1AX EIF4E ENDOG EP300 EPOP ERMAP ESPL1 ETV2 FABP5 FAM3D FBXL7 FBXO5 FBXW7 FECH FGF18 FGF2 FGFBP3 FHL2 FKBP3 FLRT2 FOS FOXQ1 FRZB GALNT3 GAS7 GJA1 GPR65 GREM2 GRM4 GSDME GUSB H1-2 HAX1 HDAC5 HEPACAM2 HERPUD1 HIF1AN HLA-DMB HMGA1 HMGN1 HNF4A HNRNPR HOXB1 HOXB6 HOXC9 HPN HRAS HSD17B10 HSPA2 HSPA5 HSPE1 IFI27 IGF2 IL13 IL13RA2 IL18 IL2RG IL33 ITGA2 ITGAE ITGAV ITGB1 ITM2A JAM3 JSRP1 KAT6A KCNJ15 KCNN2 KDR KLF5 KRAS KRT19 LAMA5 LAMB1 LAMC1 LEMD3 LPL LRRIQ4 LY6E MAEL MAL2 MAPK1 MAPK3 MAPKAP1 MARCKSL1 MCM4 MDH1 MEA1 MFNG MGST3 MIF MLC1 MLF1 MNAT1 MRPL15 MXD4 MYBL1 MYH10 MYO6 MYOM2 NACA NCOA6 NDUFA1 NDUFA7 NELFB NFE2 NKX3-2 NPC2 NR3C1 NRP1 NUPR1 NXN OAS3 PAX6 PCBD1 PCSK1 PCSK2 PHIP PHYH PIAS1 PIN1 PLAUR PLCG2 PLCH1 PLK1 PLLP PLOD3 PLS1 PML POLD4 POR PPM1B PPP2CB PRDX1 PRDX2 PROCR PRSS23 PSMB8 PSMB9 PSMC2 PSMC4 PSMC6 PSMD2 PSMD4 PTGDS PTK2 PTPRK RAB2A RAB38 RALGAPA2 RANGRF RBMS1 RCN3 RFC2 RGS10 RNF128 RPL14 RPL18A RRM2 RRP12 RTP4 RUVBL1 S100A1 S100A10 S100A11 SCAF4 SCARA3 SCT SELENOH SERINC3 SERP1 SERPINB9 SERPINE2 SHOX2 SLC1A3 SLC38A5 SLC39A8 SMAGP SMURF1 SND1 SOSTDC1 SPP1 SRC SRSF1 SRSF3 SSR4 ST3GAL6 STAT1 SUV39H1 TCF7L2 TFAP2C TIMP1 TM4SF1 TMEM45B TMEM62 TNFAIP3 TP53 TRDN TSPAN17 TSPAN7 TUBB2A TXNIP UBB UBE2A UBE2L6 UBE2O UBE2U UPK3B UQCRQ USP9X VANGL2 VTN WFIKKN2 YAP1 ZBTB12 ZIC2
Column: pnas.2322203121.sd15.xlsx-Sheet1-CHEK2

Genes (317): ABCB10 ACAN ACRV1 ACSL1 ACSM3 ACY3 ADAM15 ADAR AHSP AJUBA AKR1A1 AKT1 AKT2 AKT3 ALDH9A1 ANAPC7 ANGPTL4 ANKRD26 AP3B1 APOC1 APOH ARF6 ARRB2 ASPSCR1 ATP1B1 ATP6V0D2 ATP6V0E1 AXL BAK1 BARHL1 BAZ1A BEX3 BIRC5 BNC1 BTG1 BZW1 CALR CASP3 CBR3 CCL20 CCL23 CCN1 CCN5 CCNC CCND2 CCND3 CCNE1 CD24 CD247 CD9 CDK4 CDK5R1 CDK5RAP2 CDKN2C CDKN2D CELA1 CELF2 CEP192 CETN2 CFHR1 CHRD CLDN10 CLDN11 CLDN17 CLEC14A CLIC6 CLN3 CLU CMTM8 COG2 COL10A1 COL18A1 COL4A1 COL4A4 COMTD1 COX4I1 CPE CSGALNACT2 CST3 CTSB CTSH CTSZ CTXN1 CXADR CYBA CYRIB DCN DHFR DKK3 DNAI7 DPYSL4 DRAXIN DTX3L DUSP1 EGFLAM EGLN1 EIF4E3 ELAVL1 ELK1 ELK3 EMP2 EPB41L3 ETS1 EZH2 FADD FBL FBXW11 FCER2 FEZ1 FGD3 FGF13 FGF19 FGF20 FLT1 FMO2 FOXI1 FRAS1 FSCN1 FSHB FSTL5 FTH1 FURIN FXYD3 FYN GABARAP GAMT GAPDH GATAD2A GATM GCAT GIMAP4 GMFG GNAI1 GNAS GPC3 GUSB H1-3 HADH HES1 HK2 HMGA2 HMGN5 HNF4G HOXD13 HS2ST1 HS6ST3 HSF2BP HSPA1A IAPP ID1 IFRD1 IGFBP4 IGFBP6 IGFBP7 IL13RA1 IL6 IL6ST IL7 INSM1 IP6K2 IRX3 ITGA1 ITGA2B ITGA4 KAT8 KDR KLHL18 KRT16 KRT8 LAMA3 LAMB1 LDHA LGALS7B LGALS9 LHCGR LIG1 MAD2L1 MAGI2 MAL MAP7 MBIP MCM10 MCM5 MGST1 MKRN1 MLLT10 MREG MRPL11 MT-CO1 MUC1 MUC13 MYL6B NAPSA NCALD NCOA3 NCOR2 NDRG2 NDUFB6 NEK2 NFKB1 NFYB NINJ1 NOP10 NOTCH1 NR4A1 NREP NUP133 NUP62CL OLFM1 ONECUT2 P4HB PARM1 PARVB PDGFB PDIA6 PDZK1IP1 PGC PGRMC1 PIGR PIM3 PLAU PLCB1 PLK2 PML POLR3D PPP1R15A PPP1R1B PPP2CA PPP2R1A PPRC1 PRDM12 PRDM14 PRDX2 PRDX3 PRG4 PRKCA PSMB10 PSMB2 PSMB9 PSMC3 PSMC5 PSMD1 PSMD3 PSMD5 PSME2 PSMG1 PTPRA PVALB PYCARD RAB25 RAP1B RASGRP3 RBM3 RFC2 RHOU RND3 RPA2 RPL32 RPL39L RPS15A RPS2 RPS26 RPS6KA1 RUNX3 RUVBL2 S100A11 S100A6 SELENOP SELP SERP1 SERPINA1 SFTPD SLC12A2 SLC16A11 SLC2A1 SLC38A3 SLC3A2 SMAD2 SMAD4 SOCS3 SOD1 SOST SOX4 SPARC ST3GAL5 STAT2 SULF2 SWI5 TCEAL9 TESC TFDP1 TGM2 THBS1 TIMM13 TM4SF1 TMSB4X TP53 TRAF2 TSPAN33 TUBA1B TUBGCP5 TXNL4A UBB UBE2C UBE2E1 UBE2E3 UBOX5 UNC93B1 UPK3A UQCR10 VAMP8 VAT1 VHL WNT2B YTHDC1 ZFP36L1 ZNF423
Column: pnas.2322203121.sd15.xlsx-Sheet1-APAF1

Genes (322): ABCB1 ACADL ACP5 ACTN2 ADAM10 ADGRL1 ADORA2A AKAP13 ALDH1B1 ALG13 ALOX12 ANK3 ANKRD31 ANLN ANP32A ANXA3 APLP2 APOA1 AQP4 AQP5 ARL2BP ARPC1B ATP5F1E ATP6V0D1 ATP6V1B2 ATP6V1C2 ATP6V1D AXL B2M BARHL2 BAZ1A BCR BLVRB BMI1 BNIP1 BNIP3 BUB1B C3AR1 CALM2 CALR CASKIN1 CAV1 CCL24 CCNB1 CCND1 CCNT1 CD24 CD34 CD79B CD8A CD9 CDK1 CDX2 CENPQ CEP43 CIMAP3 CLDN10 CLEC18A CLEC4D CLIC1 CLIC6 CLPB CLTC CLU CNTF COL4A3 COPS5 COQ4 CPAP CPNE6 CPS1 CRB3 CREB3L2 CRIPTO CSRP2 CTSO CXCL17 CYBA CYBRD1 DAP DAXX DIAPH2 DNAJB9 DPPA4 E2F2 EBI3 EEIG1 EFNA4 ELL ELOF1 EMID1 ENO1 EOMES F11R F3 FAP FASLG FASN FGF2 FGF22 FGFR1 FKBP3 FKBP4 FLNA FLT1 FOXA1 FOXB1 FRAT1 FUT9 FYN FZD1 GABRG2 GCAT GJB3 GLDC GLTP GPRIN1 GPX3 GSTM1 GYPA H3-3B H4C4 HADHB HAT1 HAUS2 HDAC1 HEPACAM2 HES5 HEXB HMGB2 HMGB4 HOPX HOXC13 HPRT1 HYAL4 ICAM1 IGFBP2 IGFBP4 IL1RAP IL33 IL4 ILK INHA INHBA IPCEF1 ISCU ISL1 ITGA3 ITGB1BP1 JUN KDELR3 KDR KIF4A KLHL9 KLK8 KRT18 LAMA2 LAMA4 LAMB2 LAMB3 LAMP3 LAPTM4A LAPTM5 LCN2 LDB3 LEF1 LEFTY2 LGALS3 LMNA LRP1 LRRC26 LY6E MAP1LC3A MAP3K8 MAPK1 MAPK11 MAPK13 MAPK3 MBL2 MCEMP1 MCM6 MDK MEN1 MGST1 MIEN1 MLYCD MMP7 MMP9 MPI MRC1 MST1R MYO18A NASP NCSTN NEDD9 NEK2 NFKBIA NINJ2 NKX6-1 NPL NRAS NUMA1 OXCT1 P3H4 P4HA3 PAH PAICS PAK6 PARD6B PCDH18 PCSK1N PDIA3 PDZK1IP1 PGLYRP1 PHLDA1 PIK3R5 PLCG2 PLTP PMM1 POLR2D POLR3GL POU5F1 PPARG PPP2CB PRF1 PRG2 PRKAR2B PRKCD PROC PRPS1 PRPS2 PRR15L PSMB10 PSMC1 PSMC4 PSMC6 PSMD2 PSMD4 PSMD7 PSPH PTPRS RAB3B RAB4A RACK1 RAF1 RANBP1 RBBP7 RBPMS RFC3 RGS2 RGS5 RHEB RPA3 RPS27 RPS27A RRAD RXRG RYR1 S100A14 SAMD9L SAP30 SERPINB9 SERPING1 SFXN1 SH2D2A SH3BGRL SH3BGRL3 SHISA6 SIRPA SIX4 SKA2 SLC25A5 SLC31A1 SLC39A8 SNRPD3 SOSTDC1 SOX2 SPINDOC SPN SPTA1 SQOR SST ST8SIA4 STC2 TAF12 TAF9 TAGLN2 TBL1XR1 TCEAL9 TCF4 TCOF1 TIMP1 TIMP3 TLE5 TMEFF2 TNFRSF12A TNNI1 TNNT1 TPM1 TPM2 TPST1 TRAF3 TRIM2 TSPAN5 TSPAN8 TUBA1B TUBA4A TUBB UBR1 UPB1 VAMP3 VAMP8 VASP VLDLR VSIG1 VSIG2 WNT11 WSB1 XAF1 YAP1 YWHAG ZBTB8A
Column: pnas.2322203121.sd15.xlsx-Sheet1-CDKN2A

Genes (318): A4GNT ABCB10 ABCC1 ABCG8 ACAP1 ACSBG1 ACSL1 ACSL4 ADAM10 ADGRL2 AHR AKT3 ALDH1A1 ALDH3A2 ALOX12 AMD1 AMHR2 ANKRD13D ANP32B AOAH APAF1 APLP1 APOA5 APRT ARHGAP31 ATP1A2 ATP6V0D2 B2M B3GALNT2 B4GALT1 BARX1 BEX3 BGN BIRC5 BLVRB BMP3 BMP4 BRCA1 C5 CA2 CALR CAMK2B CAMK4 CAPN2 CASP6 CASP7 CCL26 CCND2 CCND3 CCNT2 CD109 CD34 CD36 CD40LG CD44 CD52 CDC6 CDH16 CDK2 CDK4 CDKN1C CEBPB CENPQ CFLAR CHAD CIDEA CKB CLDN11 CLEC1A CLIC1 CLN3 CLSTN2 CNN3 COL11A1 COX5A COX7C CPAP CPNE3 CPPED1 CRABP1 CRISP2 CRLF1 CRMP1 CRYAB CSNK1E CSNK2A1 CST3 CST7 CTNS CYBA CYSTM1 DACH1 DACT1 DAP DBN1 DCAF4 DCXR DIAPH3 DLG3 DPPA4 DUSP1 DUT DYRK2 ECH1 ECHS1 EDN1 EIF2AK2 ELOC ELP4 EMILIN1 EMP1 ENAH ENTREP1 ERGIC3 ESR1 ETS2 ETV6 F13B FGB FGF20 FGF23 FKBP5 FLNB FOXC1 FOXO1 FOXP4 FTL FXYD5 FZD2 GALK1 GAPDH GAS7 GDI1 GLRA1 GNG10 GNPDA1 GPR19 GRB2 GSTM3 GSTP1 GUCA2B H2AX HAT1 HDAC10 HEXB HJV HK2 HSD17B2 HSP90B1 HSPD1 IER3 IFITM3 IGF2 IL18BP IL1B INHBE IRF6 IRF8 ISG20 ISOC1 ITGA5 ITGAV ITGB1 JAG1 JAG2 KCNA1 KCNC1 KCNH5 KIF22 KLHDC2 KREMEN1 KRT7 KRT8 KRTDAP L1TD1 LAMB3 LAMC2 LAMTOR2 LDLR LGALS1 LGALS3 LGMN LIG1 LMCD1 LMNB1 LPAR6 LY6E LY6S LYN MAGI1 MAN2C1 MAOB MAP2K3 MAPRE1 MARCKSL1 MAST1 MCAM MCM5 MCM6 MCM7 MFGE8 MGST1 MIF MIX23 MLF1 MSMB MYL2 MYL3 MYL9 NAMPT NANOG NDRG1 NDUFA6 NDUFAB1 NKX2-1 NODAL NOTCH1 NR1I4 NRAS NUP43 NXPE2 OPHN1 OSCP1 OSM OXGR1 P4HB PAFAH1B1 PARD6A PBX1 PCSK1N PDZK1 PDZK1IP1 PERP PGLS PHGDH PIGR PIK3R5 PKP2 PPP2R1A PRDM14 PRDM8 PREB PRLR PRR15L PSMB8 PSMC1 PSMC2 PSMC5 PSMD1 PSMD3 PSMD5 PSMD8 PSME2 PYCARD RAC2 RAMP2 RAN RANBP1 RARRES2 RCC2 RFC4 RFESD RNASE1 RNF182 RPL22L1 RPS19 RRAGD RRM2 S100A6 S100G SALL2 SALL3 SDC1 SELENOP SERPINE1 SETX SGMS1 SHANK3 SIDT1 SLC25A16 SLC2A1 SLC38A4 SOS1 SPART SPSB4 SRSF3 ST3GAL1 STAT2 SUB1 SUV39H1 SYT11 TAF10 TBX3 TGFB1 TMEM158 TMEM87B TMOD4 TMSB4X TNF TNNI1 TRAF6 TRIM14 TSPAN8 TYROBP UBR5 ULK2 ULK3 UTF1 VAV3 VCAM1 VSIG1 VSIG2 WNT1 WNT10B WNT7A YWHAQ ZFP36L1 ZWINT
Column: pnas.2322203121.sd15.xlsx-Sheet1-RRM2

Genes (318): A2M ABCA3 ACADS ACOT13 ACTN2 ADAR AEN AKR1A1 ALDH2 ALDOA AMOT ANKRD22 ANP32E ANXA2 ANXA4 AP3B2 APC APOD APOE APRT AQP9 AREG ARHGAP18 ATF3 ATF5 ATP5MC1 AURKB B2M B3GNT3 BARX2 BCAT1 BCL9 BDH2 BMX BNIP3L C5AR1 CA4 CAPN2 CBL CBLB CCL3 CCND1 CD109 CD14 CD247 CD44 CDC20 CDCA7 CDH1 CDH17 CDH4 CDK2AP2 CDK4 CDKN1A CEACAM3 CELSR1 CENPP CEP250 CGREF1 CHN2 CITED1 CKMT2 CLCN5 CLDN18 CLDN4 CLEC1B CLTB CMBL CNTFR COBL COL18A1 COL4A4 COL6A1 COMMD9 COX15 COX5A COX6C COX7A2 COXFA4 CPN1 CRIP1 CRLF2 CSF1 CTNS CTRB1 CXCL1 CXCL9 DALRD3 DCAKD DCN DISC1 DKK2 DLG1 DMTF1 DNA2 DNAJC15 DNAJC3 DOP1A DTNA EDEM2 EHF EIF4E1B ELF4 EMILIN2 EPAS1 EPHA2 F2R F3 FAM107A FBH1 FBLN7 FGD6 FGF22 FGF3 FOXC2 FTH1 FTL FZD3 GAS6 GATA3 GATM GLT8D2 GNAI1 GPD2 GPS1 H4C3 HADH HDAC11 HERC3 HESX1 HIPK2 HK2 HMGN2 HMGN5 HMMR HNRNPA2B1 HP HTR4 IFI35 IFITM2 IFT57 IGF2BP3 IGFBP3 IL10RA IL13RA2 INCENP IRX2 ISL1 ITGA9 ITGB4 ITIH5 ITLN1 JADE1 JAG2 JARID2 JPT1 KALRN KAZALD1 KCNJ16 KCNT2 KLF5 KLHL23 KRT1 KRT18 KRT23 LAMC1 LDB1 LHFPL6 LMO7 LOX LRRN1 LRRTM3 LUM LY6S LYPD8 MACROH2A2 MAGED1 MAL MAP1LC3A MAPK3 MAPK8 MATN4 MCM10 MDH1 MEA1 MEST MFSD1 MID1IP1 MLH1 MMP7 MNAT1 MNS1 MPHOSPH8 MRPS6 MT-ND5 MTM1 NCOR1 NECTIN3 NHLH1 NID1 NINJ1 NME1 NNAT NOTCH2 NR1I4 NRAS NRK NUCLEOLIN NUDT21 NUP107 OAT PCM1 PDCD4 PHLDA2 PIK3CA PIK3R5 PLAC8 PLAT PLS3 POLR2G PPP1R3B PPP2R1A PRKACA PRNP PSMC2 PSMC3 PSMC6 PSMD2 PSMD4 PSMD7 PSMD9 PTAFR PTGES PTGR1 PTN PTP4A3 PTPN1 PTPN18 RBP4 RBPJ RFC5 RNF128 RORA RPL13 RPL18A RPS20 RPS5 RPS6KA1 RPS6KB1 RPS9 RPTOR RRBP1 RRM2B RSPH1 RSPO3 S100A1 S100A14 SBK1 SDF2L1 SEC31A SELENOS SELPLG SERPIND1 SERPINH1 SFN SFRP1 SHH SKP2 SLC16A3 SLC25A5 SLC26A2 SLC29A3 SMAGP SOSTDC1 SOX9 SPP1 SPRY2 SRPRB SSR4 STAT3 STC2 STRA6 TCEAL9 TGFBR1 TGFBR3 TGM2 TIMD4 TIMP1 TMBIM4 TMED3 TMEM158 TMEM47 TMPO TMPRSS2 TMPRSS6 TMSB4X TNF TNFRSF1B TNFSF10 TPI1 TRDN TRIM33 TSPAN12 TSPAN3 TTC5 TUBA4A UBA52 UBE3A UBOX5 UNC13A UPP1 UQCRC2 USP18 VPS37B YWHAE YWHAH ZC2HC1C ZFP36L1
Column: pnas.2322203121.sd15.xlsx-Sheet1-CDKN1A

Genes (316): ACAA2 ACKR3 ACOX1 ACSL3 ACTB ADIG AFAP1L2 AHNAK AKAP4 ALDH1A3 ALDH1B1 ALDH3A2 ALOX15 ANK1 ANKRD35 ANO1 ANPEP ANXA3 ANXA5 APOA1 APOH AQP3 ARHGDIB ARL15 ARL6IP5 ARPC2 ATF2 ATOX1 ATP2B4 ATP5IF1 ATP5MC1 ATP5PF ATP6V0B ATP6V1C2 ATP8A1 B2M BASP1 BCAS3 BCL2 BCL2L11 BEX2 BHLHE40 BIN1 BIN3 BIRC2 BRCA2 BTG3 BUB1B CA2 CACNA1A CALCA CALCR CAMK2A CAPN6 CAVIN2 CBX3 CCK CCL3L3 CCN1 CD47 CD70 CD9 CDC25A CDCA7 CDH5 CDKN1A CEP72 CFL1 CHCHD10 CHN2 CHP2 CHRDL1 CHRM2 CLDN10 CLDN22 CLNS1A CLU CMPK2 CNTFR COL3A1 COLEC12 COPZ2 COX5B COX6A1 COXFA4 CR2 CREG1 CSF2RB CSNK2A2 CTSV CXCL1 CXCL12 CXCL6 CYBA CYP26A1 CYP2E1 DBI DBNDD1 DCAKD DEFB1 DLGAP1 DMRT2 DNAJC15 DNMT3A DPT DPYSL2 DRD1 DSE EDN2 EGFL6 ELAVL4 EMILIN3 EMP1 ENTPD2 EOMES EPHX2 ERP29 ERRFI1 EYA1 F2R FA2H FABP6 FAH FBP1 FBXO21 FGF23 FGF4 FLNC FOLR1 FOS FOXL2 FSTL1 FTH1 FUBP1 FZD2 FZD4 FZD8 GALNT11 GAS1 GCK GGH GIPC2 GNAI2 GNAS GOSR2 GRB2 GRID2 GSC GSTA3 GSTA4 GSTO1 H4C11 HBEGF HDAC2 HMGB3 HMGCS2 HPGDS HTRA1 HYI HYOU1 IFIT2 IKBKG IL2 IRS1 ISG15 ISOC1 ITGA2B ITGAE ITGB2 ITGB4 ITIH2 JUP KCP KIF2A KIT KPNA2 LAMA4 LAMC1 LAPTM4B LMO4 LNX1 LRP11 LSP1 LST1 MAFF MAL MANF MAPK1 MB21D2 MIF MREG MSH6 MSMO1 MT-ND1 MT-ND3 MT-ND4 MYBL2 MYOZ2 NCALD NCOR2 NDRG1 NDUFS4 NEUROG1 NOTCH3 NPM1 NUP62CL P4HB PADI2 PAK3 PAK4 PCNA PDK4 PDLIM1 PDLIM4 PDLIM7 PDP1 PGM3 PHC1 PHLDA1 PIK3R1 PLA2G4A PLGRKT PLK1 PLSCR2 PMF1 PNRC1 PPFIA4 PPP2R1B PRDX6 PRKCA PRL PSMB6 PSMC3 PSMC4 PSMD1 PSMD10 PSMD3 PSMD5 PSMD8 PSME1 PTN PTPN1 PTPN6 RAB25 RAB31 RAB3C RAI14 RBBP4 RBPJ RCC2 RETREG1 RIGI RNF149 ROR1 RPA1 RPL13 RPL19 RPL5 RPS27A RPS6KB1 RSRC1 S100A10 S100A11 SAP30 SCT SDC4 SEC24D SELENBP1 SELENOK SEM1 SKI SLAMF7 SLC22A4 SLC23A2 SLC35F4 SLC38A5 SLITRK3 SLPI SMC4 SMTNL2 SNRPD1 SOCS2 SPARC SPP1 SPSB4 SRC STK11 SUPT5H SUPT7L TAPBP TCF7L1 TDRD5 TFPI TGM3 TINAGL1 TNFRSF12A TNFRSF1B TNFSF15 TOB1 TRIM10 TRIM21 TRIM32 TSC22D1 TUBG1 UBA7 UBE2R2 UBE2T UCHL1 UFL1 VAMP4 VIM WDHD1 WFDC2 WWTR1 YPEL3 YY1
Column: pnas.2322203121.sd15.xlsx-Sheet1-BBC3

Genes (311): ABCD1 ABCG2 ACSM3 AHCY AHNAK AMBP AMD1 ANKRD9 ANXA3 APEX1 APOA1 APOC4 ARF4 ARHGAP31 ARHGEF7 ARPC1B ART3 ATF2 ATP13A3 ATP5F1B ATP5F1D ATP5PF ATP6V1C2 AXIN1 B3GAT1 BBC3 BCAR3 BCL2L1 BEND5 BGN BHLHE41 BLOC1S3 BPHL C4BPB CA2 CA3 CACNA2D1 CALCA CALM1 CAMK2G CAPN1 CASP3 CBR1 CCDC85B CCL4 CCNA1 CCT7 CD14 CD24 CD52 CDC25B CDH13 CDH2 CDH7 CDK4 CDK5RAP2 CDKN1A CDKN3 CEBPB CEBPD CENPP CEP192 CETN1 CFB CFL1 CHST12 CIAO1 CLEC2L CLIC2 CLIC6 CLTC CMTM8 CNTN1 COL2A1 COL9A1 COP1 COX8A CREB1 CREB5 CREG1 CRELD2 CSF1 CSF2RA CSTB CXCL10 CXCL16 CXCR4 CYP2S1 CYP51A1 DAB2 DCTN3 DDIT3 DDT DHH DLX5 DMRT2 DNAJC10 DNMT3B DSCC1 ECHS1 EDIL3 EEF1B2 EGR1 EIF4E2 ELF1 ELOVL5 ENKUR EP300 EPCAM ERH ETS2 ETV1 EZH2 F2R FAM89A FASN FBLN1 FGA FGF3 FGF5 FLNA FOSL2 FOXC1 FPR1 FRMD5 FUCA1 FZD6 G3BP1 G3BP2 G6PC2 GAMT GATM GDE1 GMDS GPRC5C GPX7 GREM1 GSTM2 GUCY1B1 GYPC H4C6 HAS2 HDAC3 HLA-DMA HNRNPDL HOMER2 HSD17B10 HSPA9 HSPD1 HTRA3 IAPP ID3 IER5 IFIT1 IFNGR2 IGF1 IGFBP4 IGFBPL1 IL2RG IL34 IRX2 IRX3 ITGAL JADE1 JARID2 KCNIP4 KRT4 LAMA3 LAMA5 LAMC1 LDHA LFNG LGALS1 LHX1 LHX2 LMO4 LPAR3 LRRC26 LRRK2 LY6S MAF MAFF MAPK13 MAVS MICOS10 MMP8 MSC MT-ND1 MUC1 MYC MYH1 MYH10 MYL2 NDUFS6 NECTIN3 NEXN NIPBL NMBR NOP10 NOTCH4 NR1H4 NR1I4 NR5A2 NRP1 NRXN3 ORC1 OSR2 OST4 PARP14 PAX7 PEX5L PFN1 PIK3R1 PLCG1 PLET1 PLK1 POSTN PPHLN1 PPP2R5A PRDM1 PRDX5 PRKCI PRMT1 PRR5 PRSS8 PSMC4 PSMC5 PSMD11 PSMD2 PSMD4 PSMD7 PSMD9 PSME4 PTPN2 RAB4A RABEP2 RASIP1 RCAN2 RELB RFTN2 RGS17 RNASE1 RNASEL RNH1 RPA2 RPA3 RPL11 RPL18 RPL21 RPS14 RPS19 RPS26 RPS27 S100A10 S100A11 S100B SALL4 SCARB1 SDC4 SEC11C SERINC3 SERP1 SF3B5 SIAH2 SLC29A1 SLITRK6 SMAD2 SMARCA4 SMARCE1 SMPX SNAI1 SNAP25 SOCS1 SORBS3 SOX11 SPRYD3 STAT1 STK25 SYCP3 TAF4B TAGLN2 TES THBS1 TJP1 TMED6 TMEM176A TMSB4X TOX3 TP53 TP53INP1 TRAM1 TRIL TRIM2 TRIM21 TRIM33 TSC22D1 TSPAN7 TUBA4A TUBB4A UBA52 UBE2D1 UPK1B UQCRB UQCRFS1 USP9X VPS4B WDR90 WFDC2 WNT6 XIAP YWHAE
Column: pnas.2322203121.sd15.xlsx-Sheet1-GADD45A

Genes (308): A2M ABI3 ABL1 ACSL4 ACTR2 ADGRA2 ADGRE1 ADGRF1 ADH7 ADI1 AIF1L ALAS1 ALDH1A1 AMBP ANXA1 APIP ARF3 ARG1 ASF1B ATP6AP2 ATP6V1H AXIN2 AZIN1 BAK1 BCL10 BEX1 BHLHE23 BHLHE40 BMP4 BOLA2 BTG2 CA4 CACNA1A CALM2 CCL5 CCT6B CD160 CD200 CD79B CDC25A CDC25C CDK1 CDK4 CDKN2C CEBPB CFI CFLAR CHCHD10 CHKA CHPF2 CITED1 CLDN10 CLDN4 CLDN8 CLEC2L CLEC3A CLU CNN3 COIL COL11A1 COL1A2 COL4A5 COL8A2 COL9A1 COMT CORO1A COX6C CPQ CRB3 CREBL2 CRELD2 CRIP1 CSRP3 CST7 CSTB CTPS1 CTSH CXCL5 CYC1 CYCS CYP4A22 CYYR1 DAB2 DBF4 DDIT4 DENND1A DNAJC12 DRD2 DSG2 DYNC1I1 DYRK3 EEF1B2 EFCAB10 EGFR EGLN2 ELL2 ENO3 ERMP1 FAS FBLN2 FBP2 FBXW11 FBXW7 FGF4 FGF6 FGFBP1 FGFR4 FHL1 FLNB FMR1NB FOXA2 FXYD1 FZD7 GABARAPL1 GADD45A GAMT GAP43 GATA6 GLI2 GOT1 GPX3 GPX4 H4C14 HAND1 HAO2 HAUS2 HDAC4 HEPACAM2 HHEX HIC1 HMGB3 HMGCL HSPA5 HSPD1 IFNE IL3RA IL6 ILK ISX ITGA11 ITGA2 ITGAD ITGAM ITGAX ITGB2 JAM2 KDELR3 KLHL2 KRT13 KRT7 KRT8 LAMB1 LAMB3 LAPTM5 LASP1 LDHA LGALS7 LGI1 LGR6 LIN28A LLGL1 LRRFIP1 LY6E LY6H LY6S MAD2L1 MAP2 MAPK3 MED14 METRN MFAP4 MGST1 MGST3 MKRN1 MLLT3 MPC2 MVD MYH7 MYL9 MYT1 NAPA NDUFB7 NDUFC1 NFKBIA NFKBIE NFYB NPM1 NR0B2 NUCB2 NUMB ORC1 OXCT1 P4HA3 PARD3 PCBP4 PCDH7 PCNA PDCL PDIA6 PDLIM4 PDPN PECR PEX14 PEX19 PGAM2 PHB1 PHGDH PHLDA2 PKLR PLA2G7 PLCXD3 PLEK POGLUT2 PPP2R5B PRKAR2B PRKCD PRPF19 PRR13 PSIP1 PSMC5 PSMC6 PSMD10 PSMD12 PSMD3 PSMD5 PSMD8 PTP4A3 PTPN1 PTPN6 QDPR RAC1 RANBP1 RARG RASA1 RCOR2 REEP5 RGS5 RPA3 RPL11 RPL14 RPL18A RPLP1 RPS12 RPS4X RPS9 RXRG S100A14 S100A6 SATB1 SCG3 SEC11A SEC61B SEMA4F SFN SFTPB SKP2 SLC13A4 SLC20A1 SLC39A4 SMAD3 SNAPC5 SNX2 SOBP SOS1 SOX7 SPINT1 SPSB4 SPTBN1 SPTSSA SRGN STAT1 STOX2 TBK1 TCEAL9 TCN1 TEK TESC TEX30 THY1 TIMM8B TLE4 TMEM176B TMEM278 TPM4 TPR TRAF2 TRAK2 TRIM26 TRIM37 TRIP6 TSPAN13 TSPAN8 TTC3 TUBA1A TUBGCP5 TUSC3 TWSG1 TXN UPK1B UQCRFS1 USP18 UTP11 VAPA VAV2 VEGFA YWHAG ZFP36 ZNF185
Column: pnas.2322203121.sd15.xlsx-Sheet1-DDB2

Genes (308): ACADVL ACD ACSL5 ACTA1 ACTN3 ACVR1B ADIPOR2 AIF1L AKAP13 AKT1 ALB ALDH3A2 ALMS1 ANXA2 ANXA3 AOX1 APIP ARHGEF19 ASPHD2 ASZ1 ATF3 ATP5PF AURKB BABAM1 BAX BCL2L14 BEX3 BEX4 BHLHE22 BHLHE41 BNIP3L BSN CACNA1A CACNA1B CAD CALR CAPG CCL1 CCND2 CCR1 CD68 CD74 CDC27 CDCA7L CDK17 CDK9 CDKN1C CDX2 CELF4 CHCHD10 CHL1 CKS1B CLCN5 CLDN18 CLDN3 CLEC3B CLU COBL COL17A1 COL1A2 COL4A6 COL6A1 CORT COX4I1 COX7A2 CPAP CREBBP CRELD2 CS CSF1R CSF2RB CSNK2B CSPG5 CSRP1 CTLA4 CTSC CTSL CYBA CYSTM1 DAGLB DBI DBP DCXR DDAH2 DKC1 DKK4 DLX5 DMKN DNAJB11 DNASE2 ECT2 EDAR EFCAB10 EGLN3 EIF1 EP300 EPHX3 ERCC2 ERP44 EVL EYA2 EZR FAM110A FAM13A FASLG FBLN5 FBXW8 FCHSD2 FGF5 FGF7 FKBP2 FLII FOXA2 FOXM1 FZD8 G6PD GAPDH GATA3 GCLC GMPR GNAS GNGT1 GNGT2 GP9 GPM6A GSDME GSTM2 H2AX H4C12 HDAC5 HEPACAM2 HES1 HEY2 HMGA1 HMGB2 HOXC4 IDH1 IFT172 IGF1 IL12B IL13RA2 INMT IRF4 ITGA3 ITGA5 ITGAV ITGB3BP JUN KCNE3 KCTD14 KRT15 KRT20 KRT4 KTN1 L3MBTL4 LAMA1 LAMC2 LAPTM4B LCK LIF LIPE LLGL2 LMO1 LMO2 LMO4 LRRFIP2 MAP3K8 MAPK7 MCM2 MCM3 MCM4 MFAP3L MFGE8 MMP10 MMRN2 MPC2 MSRB1 MSX1 MUC2 MYC MYL12B MYL2 NAV2 NBL1 NDUFA12 NDUFA13 NDUFC1 NECTIN1 NEK2 NFE2L3 NFKB1 NHP2 NPC1 NR1I4 NUCLEOLIN NUMBL NUPR1 OLIG1 ORC2 OTX2 PACRG PAK1 PARP12 PARP3 PAX1 PCDH7 PDCD5 PDIA5 PDZK1IP1 PEG10 PERP PFN2 PICALM PIK3R2 PINX1 PIP5K1B PKM PLK3 PPP2R1A PPP2R5D PRAP1 PRKAA2 PSCA PSMB3 PSMC6 PSMD1 PSMD11 PSMD13 PSMD4 PSMD7 PSMD9 PTGR1 PTGS2 PTMA PTPA PTPN2 RBL1 RBP1 RELA RGCC RGN RPL23 RPRM RPS15A RPS7 RPSA RSF1 RSPH1 S100A1 S100A11 SALL4 SAP30 SCARF2 SDC4 SEC61B SERPINE1 SERPINH1 SLC12A2 SLC16A1 SLC16A10 SLC19A2 SLC2A12 SLC2A3 SMAD7 SOCS2 SPEG SPIB SPIRE2 SPP1 SQLE SRI SSR2 SSRP1 STAT1 STAT2 STING1 STRA6 SUMO1 TACSTD2 TCF3 TCL1A TGFBR3L THBS1 TIAM1 TIMM10 TMEM176A TNF TNFRSF1A TPM4 TRRAP TSPAN1 TSPAN3 TSPAN4 TSPAN7 TSPAN8 TWIST2 UAP1 UBE2D3 UBR2 USP50 VCL VIL1 VIM VWC2 WDR43 WWP2 YWHAE YWHAH
Column: pnas.2322203121.sd15.xlsx-Sheet1-GTSE1

Genes (308): A2M ACAT2 ACOT7 ACSL3 ADAMTSL4 ALDH9A1 ALDOB ANXA8 APEX1 APOA1 APOC1 APOE APOF ARHGAP11A ARRB1 ATF7IP2 ATP1B1 ATP6AP2 ATP6V1G1 B2M BLNK BLVRB BMP8A C1GALT1C1 CACNA1D CACNA2D1 CAPZA2 CARM1 CASP1 CASP4 CCL11 CCR2 CD24 CD63 CDC25B CDC42 CDK4 CEBPD CFB CHST11 CHST3 CKAP4 CLCNKB CLDN15 CLDN18 CLDN8 CMTM8 COL11A1 COL4A2 COL4A5 COL5A2 COL9A2 COPS5 COX5A COX6C COX8A CPN1 CRIPTO CRNN CRYAB CSF1 CSF2RA CSTF3 CTNNA2 CTSL CXCL1 CYTH3 DAG1 DAZL DCC DCTN1 DDIT3 DHCR24 DNAJC10 DNMBP DNMT3L DPP4 DPYSL2 DYNLL1 ECH1 EIF2AK4 EIF2S2 EIF4A2 ELF3 ENDOD1 ENG ENPP2 EPSTI1 ERMAP ESR1 ETV5 FABP5 FBLN7 FCGBP FERMT1 FGF6 FGF8 FHIT FOSB FXYD1 GALNT3 GAPDH GATA4 GDE1 GFRA1 GJA1 GLTP GPX1 GRM7 GSG1 GSK3A GSTM1 GSTO1 GUCY1A1 H2AX H4C16 HDAC3 HDAC6 HES5 HESX1 HEY1 HHEX HINT1 HMGN3 HOXB5 HSD17B11 HSD17B4 HSPA5 ID3 IFNAR1 IGFBP3 IGFBP6 IGFBP7 IL1B IL1RAPL2 IL6R INA INSRR IREB2 ISG20 ITGA6 ITGAX IVNS1ABP KCNMB1 KCP KDM6B KEL KLF4 KPNA1 KRT14 KRTCAP2 LAMC2 LAMP1 LAPTM5 LGALS4 LGMN LIMS1 LMO1 LRRC24 MAGEA1 MAL MAPK3 MAPKBP1 MASP2 MCM3 MDH2 MDM2 MFGE8 MIS18A MKRN1 MPEG1 MT-ND1 MYDGF MYL7 MYLK MYOCD NANOG NDUFAF2 NDUFB3 NECTIN2 NEDD1 NFAT5 NFIB NFKBIA NME1 NMI NMT2 NNAT NR1I4 OAF OIP5 ORC4 PBXIP1 PCBP3 PFDN5 PFN2 PHF6 PIR PLAU PLAUR POLR3A POPDC2 PPP1R1A PPP2R5E PRAMEF12 PRKACA PRKAR2B PSEN1 PSMD1 PSMD10 PSMD12 PSMD2 PSMD5 PSMD8 PSME1 PTBP2 PTK7 RALA RASA2 RASIP1 REEP5 RFC3 RPL18 RPL18A RPL26 RPS23 S100A10 S100A6 SBNO2 SBSPON SCD5 SCG3 SCG5 SDC3 SDC4 SEC24D SELENBP1 SELPLG SERF1A SERINC3 SFXN3 SIRT1 SLC16A12 SLC1A4 SLC22A1 SLC22A12 SLC29A1 SLC2A3 SLC45A3 SLC7A1 SLCO3A1 SNRPD1 SOAT1 SOCS2 SPARC SPARCL1 SPINT2 SRGN SRP14 SSR2 ST6GALNAC2 STARD4 STAT3 STK26 STX7 SUMO1 SYMPK TAF10 TCEA3 TECTA TERF1 TESC TFAP2B THY1 TIAM1 TMED3 TMEM45A TMPRSS2 TMSB4X TNC TOP2A TPPP3 TRIM25 TSPAN1 TSPAN13 TSPAN4 TSPAN7 TST TUBA1A TUBA4A TYK2 TYMS UBA7 UBE2E3 UBE2N UBR4 UCHL3 UQCR10 UQCRB USP16 VDAC3 VEGFA VEGFC VPS72 VWC2L WASF1 XPC ZEB2
Column: pnas.2322203121.sd15.xlsx-Sheet1-SIAH1A

Genes (306): ABRACL ACTA2 ACTG1 ADA ADCY2 ADD1 AIF1L AK1 AKT1 ALDOA AMACR ANAPC7 ANO1 APAF1 APPL2 AQP3 ARHGAP19 ARL3 ARL6IP1 ARPC1B ARRB2 ASPN ATG14 ATP5F1B ATP8A1 AVPR1A BBOX1 BEX1 BLVRB BMPR2 BNC1 BNIP3 BZW2 C1QBP C1S C3 CA4 CACNA1E CALB1 CAPG CASP9 CCDC34 CCL13 CCNB1IP1 CCR3 CD4 CD52 CDCA8 CDK1 CDK14 CDK7 CDKN2A CDO1 CEP72 CEP76 CFTR CHMP4B CHST6 CLCN5 CLDN20 CLPS CLU COL11A2 COL17A1 COL1A1 COMP COX5A COXFA4 CPB2 CPLX2 CRIPTO3 CRMP1 CSF1 CSF2RB CTNNB1 CXCL12 CXCL16 CXCL5 CYBA CYCS DAB1 DDAH2 DDT DHCR24 DHCR7 DHH DHX58 DNAJB6 DNAJC2 DPEP1 DST DUSP2 EIF1 ELF1 EMP2 EPHA1 ERO1A ERO1B EVI2A EXOC3L2 EXOC3L4 FAM162A FBN1 FBXO11 FCER1G FGF7 FGF9 FGG FHL2 FKBP4 FXYD3 FXYD5 FZD2 G3BP2 GAPDH GAS6 GATA1 GFI1B GJA1 GLUL GNAI1 GPR3 GPX7 GSK3B GYPA GYPC HDAC11 HDAC6 HDAC7 HEBP1 HEPACAM2 HERPUD1 HES7 HEXB HEY1 HOXD11 HPCA HSD17B2 HSF2BP ID3 IDH3B IFNAR2 IGFBPL1 IL23R IL6 ILF3 INHBA INMT ITGA8 ITGB1 ITGBL1 JUNB KAT2A KLHL2 KPNB1 KRT7 KRT8 LAMA3 LDHB LEMD3 LHX8 LIN54 LMAN1 LY6S LYPD3 MALRD1 MCM4 MCM6 MEGF11 MESP1 MKRN1 MLC1 MMP7 MSRB1 MSX2 MT-ND4 MUC4 MYBL2 MYC MYL10 NCAM1 NCKAP5 NCOR2 NDUFS4 NFIL3 NFKB1 NFKBIA NHP2 NOG NPM1 NPNT NR4A1 NTNG1 NUCLEOLIN NUP133 NUSAP1 OASL OCIAD2 OGT ORC5 PABPC1 PALS1 PCBD1 PEBP1 PERP PFKL PGK1 PHACTR1 PIP5K1C PLAC8 PLCG2 PLK4 POLA1 POSTN PPME1 PRDX2 PRKAA1 PRKG1 PRR15L PRRX1 PSEN2 PSMB8 PSMD11 PSMD13 PSMD2 PSMD3 PSMD7 PSMD9 PSME2 PTK7 PWWP3B RAB25 RAB28 RAB3A RAC1 RALB RANBP10 RBBP7 RCC2 REXO2 RNF31 ROCK1 RPA2 RPL11 RPL12 RPL13A RPL18 RRAGD S100A1 S100A11 SBSPON SDC1 SEC22B SELENOW SFN SFR1 SGK1 SLBP SLC25A1 SLC39A4 SLC7A5 SLN SMDT1 SPAG17 SPI1 SPINK4 SPMAP2 SPP1 SRPX STAT5A STMN1 SURF4 SVEP1 TEAD2 TENT5C TERF2 TFPI2 TGM4 THBS3 THRB TIMP1 TLE4 TMSB10 TNC TNFRSF12A TNFRSF19 TOP2A TP53 TPM3 TSPAN1 TSPO TST TUBG1 TXNDC12 TXNDC17 UBE2E1 UPP1 UQCRB UQCRFS1 USHBP1 VCAM1 VCAN VDAC3 WNT1 YBX1 YPEL2
Column: pnas.2322203121.sd15.xlsx-Sheet1-CCND1

Genes (297): ACADL ACTG1 ACTL6A ADD3 ADH1C AKAP13 AKT1 ANAPC5 APEX1 APOA4 AREG ARHGEF39 ARID4B ARL4A ATP11A ATRX ATXN7L3B AXL B2M BACE2 BCL2 BEX1 BIRC5 BMPR1A BNIP3L BRD3 BST2 BTG2 C8A CACNB4 CAD CALD1 CALU CAMK2A CASP1 CCL14 CCN1 CCNA2 CCNG1 CCR4 CD3E CD69 CDC26 CDC6 CDCA4 CDH24 CDK2 CDK5RAP2 CDKN1A CDKN1B CENPN CEP290 CIDEA CLCN5 CLDN11 CLDN3 CLDN8 CLEC4D CLEC4F CNN2 CNN3 COL18A1 COL2A1 COL4A2 COPB2 COX7A2 CPE CREB1 CREBBP CRHR1 CRIP2 CSF3 CSPG4 CST3 CTNNA1 CTNND1 CXCL10 CXCL2 CYBA CYP46A1 DAP DAXX DBX1 DCAKD DDX18 DERL3 DHCR7 DLG4 DMD DNAJA3 DNAJB13 DPYSL5 DTX2 DUSP1 EDNRB EEF1B2 ELMOD3 ELOA ELOVL5 EMP1 ENPP3 EPHX1 EPRS1 ERP29 ETV4 EXOSC9 F2 FABP1 FAH FBLIM1 FBN2 FFAR2 FGF8 FGFR1 FN1 FOS FPGS FXYD3 GLRX5 GLS GNAL GPNMB GPT2 GRB10 GRK6 H2AJ H4C2 HDAC8 HEY1 HGFAC HK2 HPGDS HS3ST5 HSP90B1 HSPA4L HTRA3 HVCN1 ID2 ID3 IFITM3 IFNB1 IGSF5 IL18R1 INMT IRF7 ISYNA1 ITGB2 JUN KCNMA1 KNL1 KRT17 KRT19 KRT7 LAMA1 LDHA LIF LMNA LPAR1 LSM4 LUM LXN LYAR MAMDC4 MAP3K8 MCM5 MED12 MET MFNG MKI67 MRAP MSX1 MT-ND5 MYBBP1A MYBL2 MYLIP NDUFA1 NDUFA12 NDUFV3 NECTIN4 NEXN NID2 NLRX1 NME1 NPM1 NR1I4 NR2E3 NUPR2 OAT OGDH PALM3 PAX2 PCBD1 PCNA PDCD4 PDPK1 PGLS PGRMC1 PIK3C2A PIK3R5 PIM3 PIN1 PLCB4 PLSCR1 PMEL PMEPA1 POLD1 PPID PPP4R4 PRDX2 PRDX4 PRDX5 PRKCQ PRKX PSENEN PSMA8 PSMD10 PSMD12 PSMD3 PSMD4 PSMD8 PSME1 PTCH1 PTPA PTPRCAP PTTG1 PXYLP1 RAB15 RAB31 RANBP1 RBM47 RBP1 RCN1 RFC3 RGS5 RGS7 RIGI RNH1 RPA2 RPL13 RPL23A RPS15 RPS27A S100A11 SALL2 SAP30 SCUBE1 SEC61B SELENOP SLC2A1 SLC39A12 SLC48A1 SMIM10L2A SMOC1 SOCS1 SOS1 SOX17 SPRR1B SSR1 STAG3 STAT5B STMN1 SUPV3L1 TACSTD2 TALDO1 TBX19 TCEAL9 TCF3 TERT TGFB3 TGFBR1 TIMP2 TLR3 TMEM176B TMEM9 TMOD1 TMSB4X TNFRSF9 TRIAP1 TRIM10 TRIM2 TRIO TSPAN1 TSPAN3 TYROBP UBE2N UCP2 UNC5B UPP1 VAT1 VEGFB VPS45 VWF WASF3 WNT5A XBP1 YWHAE YWHAH
Column: pnas.2322203121.sd15.xlsx-Sheet1-CD82

Genes (308): ACER2 ACSL4 ACTA2 ACTN1 ADH1A ADH7 AFDN AFP AK1 ANGPTL2 ANXA2 ARHGAP27 ARHGEF11 ARID4B ARL4C ARPC1B ASH1L ASS1 ATF3 ATP6V1A AUNIP B4GALT1 BAK1 BCAR1 BCAT1 BEX2 BHLHE40 C3 CADM1 CALCA CALM2 CAMK2B CASP4 CCL15 CCL7 CCNB2 CCNF CCR5 CD24 CD34 CD9 CDADC1 CDC34 CDC42EP2 CDCA7 CDH2 CDKN2A CDKN2C CEBPB CEP55 CEP63 CFL2 CHCHD10 CHD4 CHN2 CISD1 CLCN5 CLDN10 CLDN3 CLDN5 CLEC4E CLU CNTN1 COL15A1 COL6A3 COL7A1 COL9A3 COP1 CRTC1 CRYBA2 CSF2RB CSNK1D CSNK2A1 CST3 CST8 CTHRC1 CTNNB1 CTSC CTSH CX3CL1 CXCL12 CYB5A CYTH1 DAG1 DBI DCLRE1C DCN DEK DNAJC10 DPT DPYSL4 DRC9 DSCAM DUOXA1 DUSP1 E2F1 E2F3 EDEM1 ELOVL4 ELOVL5 ERBB2 ERP29 EXOC3L2 F11 F11R FARP2 FGA FGF9 FGFR2 FTH1 FXN GABARAPL1 GCLM GLUD1 GNGT2 GNL3 GOLM1 GPR37 GPX4 GRHL3 GSTA3 GSTM1 GTF3A H2BC12 HCST HDAC9 HDGFL3 HEY2 HGD HINT1 HMGA1 HMGCS1 HSP90AB1 IAPP IER3IP1 IFI16 IFITM3 IFNG IFNGR2 IGFBP3 IKZF1 IL15 IL17RB IL18 IMP3 IMPDH1 INPP4B IRAK1BP1 IRX2 ISG15 ITGB1 ITGB3 ITGB5 JADE1 JAM3 KAT2B KDM5B KIAA1217 KLRD1 KREMEN1 KRT23 KRT4 LCAT LCN2 LGALS3 LIN28A LMNA LMNB1 LPAR1 LPCAT2 LRRC17 LSP1 LTBP4 LY6E LYN MAL MANF MAP2K3 MAPK13 MCM6 MDH1 MESD MGAM MIF MKX MMP14 MOB4 MPC2 MPEG1 MRPL49 MRPS6 MSX2 MTDH MYL10 NCOA3 NDUFB8 NOL9 NOTUM NPL NUDT19 OTX1 OTX2 PAFAH1B3 PALLD PAMR1 PAX8 PDLIM3 PDZK1IP1 PEG10 PEX13 PGAM2 PGBD5 PIAS1 PIGR PKP3 PLAU PLPP2 PMAIP1 POLA1 POLD2 POU5F1 PPA1 PPHLN1 PRKAR2B PRKG2 PRXL2B PSMD11 PSMD13 PSMD4 PSMD5 PSMD9 PSME2 PTCRA PTPN12 PTPRC PTX3 RAB27A RABEP2 RAF1 RAPH1 RBPJ RBPMS RCC2 RCN1 REST RHOB RNF144B RNF32 ROPN1 RPL26 RPLP0 RPS2 RPSA SDC4 SEC61A1 SELENOW SFN SIKE1 SLA SLC12A2 SLC38A4 SMARCE1 SOCS3 SOD1 SPG21 SPP1 ST3GAL4 STARD10 STRADA STX16 STX7 SUB1 SULF2 SYN2 SYT1 TAF12 TAF9 TAL1 TCEAL9 TCF7L2 TGFBR2 THBS1 TKT TMED4 TMEM47 TMEM61 TNF TNS3 TOB1 TPM1 TRIM14 TRIM24 TRIM25 TRPM3 TSPAN1 TSPO2 TST TUBA1B UBE2QL1 UTP20 VAMP5 VAV3 VIM VKORC1 VSIG2 YWHAG ZAP70 ZIC2
Column: pnas.2322203121.sd15.xlsx-Sheet1-PTEN

Paper: PMC11252802 (part 4 of 16)
